Paper: PMC11171031
Gene lists read by software from the paper's tables and supplementary files (Rummagene). Names were converted to human gene symbols, whatever the organism studied; row order is not kept.

Column: cancers-16-02086.nxml-Table_1-Unnamed_0
Genes (7): CDKN2A KMT2C KMT2D NOTCH1 PIK3CA TERT TP53
